Paper: PMC5642384
Gene lists read by software from the paper's tables and supplementary files (Rummagene). Names were converted to human gene symbols, whatever the organism studied; row order is not kept.

Column: 41525_2016_1_MOESM4_ESM.xls-Info-Unnamed_3
Caption: 0.05 from DESeq did not give substantially different results (shown in Supplementary Figs. 1, **3**)  Supplementary Table 3
Genes (944): ABHD17C, ABI1, ABI3, ABTB2, ACOD1, ACOT9, ACSL5, ACSS1, ACTG1, ACTR3, ACVR2A, ADA, ADAM17, ADAMTS14, ADAMTSL4, ADISSP, ADM, ADNP2, ADPRS, ADRB2, ADRM1, AEN, AGFG1, AGO1, AK4, AKAP11, ALCAM, ALG2, ALOX15B, AMDHD1, AMMECR1L, AMPD3, ANGPT1, ANKRD1, ANKRD13D, ANKRD34B, ANKS1A, ANXA5, ANXA7, APBB1IP, APOBEC3A, APOBEC3B, APOBEC3C, APOE, APOL6, AQP9, ARF6, ARFGAP3, ARHGEF3, ARHGEF6, ARID5B, ARL3, ARL4A, ARL4C, ARL5B, ARNT2, ARRDC4, ASF1B, ASGR1, ASRGL1, ATF3, ATF4, ATF5, ATOH8, ATP5IF1, AVPI1, B3GALT6, B3GNT2, B4GALT1, B4GALT5, BAG3, BASP1, BATF2, BCL2A1, BCL6, BEND3, BID, BRI3BP, BTBD8, BTG1, BTG2, BTG3, BYSL, BZW2, C16orf86, C1QB, C1QTNF1, C1orf122, C1orf162, C1orf21, C5AR1, CAMK1G, CAMP, CASP2, CASP4, CASS4, CCDC28A, CCDC71L, CCDC86, CCDC9B, CCL15, CCL2, CCL20, CCL22, CCL23, CCL24, CCL3, CCL3L1, CCL3L3, CCL4, CCL4L1, CCL4L2, CCL5, CCL7, CCL8, CCNG2, CCR1, CCR2, CCR5, CCR6, CCR7, CCRL2, CCSAP, CCT3, CCT5, CD101, CD14, CD180, CD1D, CD200, CD244, CD300A, CD300LF, CD302, CD33, CD40, CD53, CD58, CD59, CD82, CD83, CD8A, CD93, CDA, CDC42EP1, CDC42EP2, CDIPT, CDK6, CDKN1C, CDKN2B, CDKN2C, CEBPB, CEBPD, CELF2, CERS6, CFAP46, CFLAR, CHCHD2, CHMP4B, CHST13, CHST2, CHST7, CIAO2A, CKAP4, CKB, CKLF, CLEC10A, CLEC2B, CLEC4E, CLEC4F, CLEC5A, CLIC1, CLIC4, CLSTN1, CNNM2, CNNM4, CNPY3, COL23A1, COLEC12, CORO1A, CORO2A, COXFA4L3, CPPED1, CRACDL, CRIP1, CRISP2, CRISP3, CRTAP, CRYL1, CSRNP1, CST6, CST7, CTSL, CUL1, CXCL1, CXCL10, CXCL11, CXCL13, CXCL2, CXCL3, CXCL5, CXCL6, CXCL8, CXCL9, CXCR4, CYBRD1, CYCS, CYP27A1, CYSLTR1, CYSLTR2, DAGLA, DBI, DCPH1, DDIT4, DDX21, DENND11, DGAT2, DGCR6L, DHRS9, DLD, DLL1, DNAJA1, DNAJB5, DNAJC3, DNAJC6, DNASE2, DNTTIP2, DOP1B, DRAM1, DSC2, DSE, DSG2, DSTYK, DUSP1, DUSP2, DUSP4, DUSP5, DUSP6, DUSP7, DUSP8, DYNLT3, DYRK3, E2F2, E2F3, EAF1, EBI3, EDN1, EFHD2, EHD1, EHD3, EHD4, EIF1, EIF1AX, EIF1B, EIF3I, EIF3M, EIF4EBP1, EIF5A, EIF5AL1, ELF5, ELK1, ELOC, ELOVL5, ELOVL7, EMD, EMP3, EPHB2, EPM2AIP1, EPOP, EPOR, EREG, ESF1, ETV3, ETV3L, ETV7, EVI2B, EZR, F13A1, F2RL1, F3, FAM117B, FAM53B, FAM78A, FARSB, FCAR, FCER1A, FEZ1, FFAR2, FFAR3, FGL2, FGR, FKBP5, FLI1, FLT1, FLT3, FNDC10, FNDC3B, FOSL1, FOXD4, FOXD4L3, FOXRED2, FRAT2, FSCN1, FUCA1, FZD2, G0S2, GADD45B, GALNT2, GALNT6, GAR1, GBP1, GBP2, GCH1, GCNT4, GDPD1, GGH, GGTA1, GIMAP4, GIMAP6, GIMAP7, GIMAP8, GJA3, GJB2, GLT1D1, GMCL2, GMPR, GNA12, GNA15, GNAI3, GOLGA7B, GOLT1B, GPATCH4, GPBAR1, GPD1L, GPR31, GPR33, GPR34, GPR35, GPRIN3, GRAMD1A, GRINA, GSDMA, GSR, GSTO1, GYPC, H1-0, HCAR2, HCAR3, HDGF, HECA, HELZ2, HENMT1, HERC5, HESX1, HEY1, HFE, HGF, HHEX, HIBADH, HIVEP2, HIVEP3, HK2, HLA-DQA1, HLA-DQA2, HLA-DQB2, HMGA1, HMGB2, HMOX1, HNRNPA3, HNRNPAB, HNRNPC, HPS3, HRH2, HS3ST2, HS3ST3A1, HS3ST3B1, HSD17B11, HSDL2, HSP90AB1, HSPA13, HSPA5, HSPA6, ICAM1, ICOSLG, ID2, ID3, IDH1, IDH2, IDO1, IER3, IER5, IER5L, IFFO1, IFI27, IFI44, IFI6, IFIH1, IFIT2, IFIT3, IFITM1, IFITM3, IFNAR1, IFNB1, IFNGR2, IFRD2, IFT70A, IGSF3, IL12B, IL15RA, IL1A, IL1B, IL1RN, IL2RG, ILF2, IMPA2, INF2, INHBA, INSIG1, IRAK2, IRF1, IRF2BPL, IRF4, IRF7, IRS2, ISG15, ITGA4, ITGB8, JAG1, JAML, JUNB, KBTBD7, KCNA3, KCNJ5, KCNK5, KCNK6, KCNMA1, KCNMB1, KCNN4, KCTD12, KEAP1, KIAA0232, KITLG, KL, KLF10, KLHDC3, KLHDC8B, KLHL12, KMO, KRAS, KYNU, LAIR1, LAMB3, LAMP3, LCN2, LCP2, LDB1, LEP, LILRB4, LILRB5, LMBRD1, LMNB1, LMO2, LPAR1, LPAR3, LPXN, LRP12, LRRC25, LRRC59, LTF, LTV1, LXN, LY6E, LY86, LY96, LYL1, LYN, LYPD3, LYRM4, MAF, MAFF, MAGEF1, MAGEH1, MAGT1, MAML2, MAMLD1, MAN1A1, MAN1C1, MANF, MAP1LC3A, MAP2K3, MAP3K1, MAP3K20, MAP3K7CL, MAP3K8, MAP7, MAPK3, MAPRE1, MARCKS, MARCKSL1, MAST3, MB21D2, MCL1, ME1, MEGF9, MEI1, MET, METTL1, MFSD2A, MGAT4A, MIF, MIMS2, MINDY1, MMP1, MMP10, MMP14, MMP9, MN1, MNDA, MPST, MRC1, MRPL14, MRPL15, MRPS24, MS4A4A, MS4A6A, MSANTD3, MSC, MSH2, MSN, MTF1, MTHFD2, MXI1, MYC, MYCL, MYO1G, N4BP3, NACC2, NATD1, NBPF9, NCCRP1, NCF4, NCR3LG1, NDP, NDRG3, NECTIN2, NEURL3, NFE2L3, NFKB1, NFKB2, NFKBIA, NFKBIE, NGFR, NHERF1, NIBAN1, NID1, NIFK, NINJ1, NLE1, NLRC4, NLRP12, NLRP6, NME1, NMI, NOL6, NOLC1, NOP14, NR4A3, NRAS, NRGN, NT5E, NUAK2, NUDT16, NUDT16L1, NUP153, NUP210, NUPR1, NUS1, NXPH3, NXT1, OASL, OLFM4, OLIG2, OLR1, OPRL1, OPTN, ORAI1, ORM1, OSBPL11, OSGIN2, OTUD1, OTULINL, OXER1, P2RX4, P2RX7, P2RY13, PADI2, PALD1, PANX1, PAQR7, PAQR8, PARM1, PARP9, PBX4, PBXIP1, PCGF5, PCMTD2, PCYOX1, PDCD1LG2, PDCD4, PDE12, PDE3B, PDGFB, PDK3, PDK4, PEAK3, PERP, PGBD5, PGD, PGLYRP1, PHETA1, PHLDA1, PHLDA2, PI3, PIM3, PITPNB, PLAGL2, PLAUR, PLB1, PLCB2, PLCL2, PLEK, PLEKHA6, PLEKHM3, PLEKHO2, PLK3, PLPP6, PLSCR1, PLXDC2, PMP22, PNP, PNPLA1, PNPT1, PNRC1, POLR2D, POLR3GL, PPA1, PPIF, PPP1R15A, PPP1R15B, PPP1R18, PPP1R3G, PRAM1, PRR12, PRTN3, PRX, PSMA7, PSMD14, PSMD7, PSTPIP1, PSTPIP2, PTGER2, PTGIR, PTPN1, PTX3, PUS1, PVR, PWP1, PYCARD, QPCT, RAB10, RAB11FIP1, RAB13, RAB33A, RAB39A, RAB5A, RAN, RAP2B, RAP2C, RASGEF1B, RASGRP4, RASSF1, RASSF5, RCN1, RCN3, REEP4, REL, RELB, RFLNB, RFX7, RGL1, RGS1, RGS16, RGS2, RHOG, RHOU, RIGI, RILPL2, RIMBP3, RIMS3, RIN2, RIPK2, RITA1, RNASE6, RNF144B, RNF19B, RPF2, RPL22L1, RPL36AL, RPRD2, RRP1, RRS1, RSAD2, RTL5, RTL6, RTL8B, RTP4, RUNX3, S100A12, S100A8, S100A9, S1PR3, SACK1G, SAMD9, SAMSN1, SAMTOR, SASH1, SCARB1, SCIMP, SCN1B, SDC2, SDC4, SDF2L1, SDF4, SDS, SEC22B, SEC61B, SEC61G, SECTM1, SELPLG, SEMA3A, SEMA4A, SERPINB9, SERPING1, SERTAD1, SFMBT2, SGPP2, SGTB, SH2D3C, SH3GLB1, SH3PXD2A, SHPK, SIDT1, SIGLEC1, SIRPA, SKI, SKP2, SLAMF7, SLC15A3, SLC18B1, SLC25A24, SLC29A1, SLC2A6, SLC30A1, SLC35A1, SLC39A14, SLC3A2, SLC41A2, SLC43A3, SLC45A4, SLC46A2, SLC46A3, SLC49A4, SLC7A1, SLC7A11, SLC7A5, SLC9A8, SMG9, SMS, SNCA, SNRPB, SNX10, SNX18, SNX30, SNX9, SOCS3, SPATC1L, SPHK1, SPRED2, SPSB1, SQLE, SQOR, SRC, SRGN, SRI, SRXN1, STARD3NL, STARD8, STAT4, STEAP3, STEAP4, STING1, STK17A, STK24, STK26, STK38, STK39, STK40, STMN1, STX10, STX11, SUFU, SWAP70, SYNJ2, SYNPO2, SYT11, SYTL3, TAF13, TAF4B, TAF9, TAP1, TAPBP, TDP2, TDRD7, TGFBR2, THYN1, TICAM1, TIFAB, TIGD3, TIMM17A, TIMP2, TJP2, TLNRD1, TLR2, TLR7, TLR8, TM6SF1, TMED8, TMEM176B, TMEM255A, TMEM37, TMEM88, TMT1A, TNF, TNFAIP2, TNFAIP3, TNFAIP6, TNFAIP8, TNFRSF10B, TNFRSF12A, TNFRSF18, TNFRSF21, TNFRSF4, TNFRSF8, TNFRSF9, TNFSF12, TNFSF13, TNFSF14, TNFSF15, TNFSF8, TNIP1, TNIP2, TNIP3, TOP1, TP53INP2, TPMT, TPSB2, TRAF1, TRAM2, TREM1, TRERF1, TRIB3, TRIM36, TRIM62, TRIP10, TRMT6, TRMT61A, TSEN34, TSHZ1, TSPYL5, TTLL1, TUBA1B, TUBA1C, TUBB, TUBB2A, TUBB4B, TXLNA, TXN, TYSND1, UBAP1, UBE2J1, UBL7, UBTD2, UFM1, UPP1, UQCRFS1, URB1, USP12, USP18, UTP14A, UTP20, UXS1, VAMP8, VDAC1, VIM, VIPR1, VLDLR, VMO1, VNN1, VOPP1, VPS37C, VSIG4, VSIR, WBP1L, WDR43, WNT5A, XBP1, XYLT1, XYLT2, YPEL2, YPEL3, YRDC, YWHAG, YWHAQ, ZBED3, ZBTB10, ZBTB17, ZBTB18, ZBTB4, ZBTB5, ZC3H12A, ZC3H12C, ZC3HAV1, ZDHHC12, ZDHHC9, ZFHX3, ZFP36L2, ZHX2, ZMAT5, ZNF281, ZNF362, ZNF467, ZNF697, ZNF703, ZSWIM4

Column: 41525_2016_1_MOESM4_ESM.xls-gene_DESeq-Unnamed_3
Caption: 0.05 from DESeq did not give substantially different results (shown in Supplementary Figs. 1, **3**)  Supplementary Table 3
Genes (1452): AAR2, ABCC5, ABCG1, ABHD17C, ABI1, ABI3, ABTB2, ACADS, ACADSB, ACO1, ACOD1, ACOT9, ACP5, ACSL1, ACSL5, ACSS1, ACTG1, ACTR3, ACVR2A, ADA, ADAM17, ADAMTS14, ADAMTSL4, ADISSP, ADM, ADNP2, ADO, ADORA2A, ADPRS, ADRB2, ADRM1, AEN, AFAP1, AFMID, AGAP6, AGFG1, AGO1, AHR, AHSA1, AIFM2, AK4, AKAP11, AKIRIN1, ALCAM, ALDH3B1, ALG2, ALG6, ALOX15B, AMDHD1, AMMECR1L, AMPD3, ANG, ANGPT1, ANKRD1, ANKRD13D, ANKRD34B, ANKRD50, ANKS1A, ANO8, ANP32A, ANXA3, ANXA5, ANXA7, ANXA9, APBB1IP, APOBEC3A, APOBEC3C, APOE, APOL6, AQP9, ARF4, ARF6, ARFGAP3, ARHGAP10, ARHGAP31, ARHGEF3, ARHGEF6, ARID5B, ARL3, ARL4A, ARL4C, ARL5B, ARNT2, ARRDC4, ASAP1, ASF1B, ASGR1, ASGR2, ASPH, ASRGL1, ATF3, ATF4, ATF5, ATG4C, ATP13A3, ATP1A1, ATP1B3, ATP5IF1, ATP6V0E2, ATP6V1C1, AVPI1, AZIN1, B3GALT6, B3GNT2, B3GNT7, B4GALT1, B4GALT5, BAG3, BASP1, BATF2, BATF3, BCCIP, BCL2A1, BCL3, BCL6, BDP1, BEND3, BID, BLOC1S2, BRAF, BRI3BP, BRK1, BTBD7, BTBD8, BTG1, BTG2, BTG3, BYSL, BZW2, C11orf21, C16orf54, C16orf86, C1QTNF1, C1orf122, C1orf162, C1orf21, C22orf42, C3AR1, C5AR1, CACNA2D3, CALCOCO1, CALU, CAMK1G, CAMP, CAPZA1, CARD9, CASP1, CASP2, CASP4, CASP5, CASP9, CASS4, CATSPER1, CAV1, CAVIN1, CBX1, CC2D1A, CCDC112, CCDC28A, CCDC71L, CCDC85B, CCDC86, CCDC9B, CCL15, CCL2, CCL20, CCL22, CCL23, CCL3, CCL3L1, CCL3L3, CCL4, CCL4L2, CCL5, CCL7, CCL8, CCNG2, CCNJ, CCR1, CCR2, CCR5, CCR6, CCR7, CCRL2, CCSAP, CCT2, CCT3, CCT4, CCT5, CD101, CD14, CD180, CD1D, CD209, CD244, CD274, CD300A, CD300LB, CD300LF, CD302, CD33, CD37, CD38, CD40, CD44, CD53, CD58, CD59, CD69, CD82, CD83, CD93, CD99L2, CDA, CDC42EP2, CDCA4, CDIPT, CDK6, CDKN1C, CDKN2B, CDKN2C, CEACAM4, CEACAM6, CEBPB, CEBPD, CELF2, CEP162, CERS6, CFAP46, CFLAR, CFP, CHCHD2, CHMP4B, CHORDC1, CHPT1, CHST12, CHST13, CHST2, CHST7, CIAO2A, CILK1, CITED2, CKAP4, CKB, CKLF, CLEC10A, CLEC2B, CLEC4E, CLEC4F, CLEC4G, CLEC5A, CLEC6A, CLIC2, CLIC4, CLSTN1, CMKLR1, CMPK2, CNKSR3, CNNM2, CNNM4, CNPY3, COA6, COA7, COL23A1, COLEC12, COLQ, CORO1A, CORO2A, COXFA4L3, CPPED1, CRACDL, CRISP3, CRK, CRTAP, CRYL1, CSRNP1, CSTB, CTPS1, CTSK, CTSL, CTSO, CUL1, CUL4A, CX3CR1, CXCL1, CXCL10, CXCL11, CXCL2, CXCL3, CXCL8, CXCR4, CYB5R3, CYBRD1, CYCS, CYP27A1, CYP2U1, CYP51A1, CYSLTR1, CYSLTR2, DAGLA, DBI, DCPH1, DDIT4, DDX21, DEF6, DEFA4, DENND10, DENND11, DENND5A, DGAT2, DGCR2, DGCR6L, DGKH, DHRS9, DHX58, DKC1, DLD, DLL1, DMD, DNAJA1, DNAJB5, DNAJB6, DNAJC3, DNAJC5B, DNAJC6, DNASE2, DNTTIP2, DOCK11, DOHH, DOK3, DOP1B, DPEP3, DPH3, DPY30, DRAM1, DSC2, DSE, DSG2, DSTYK, DUSP1, DUSP2, DUSP23, DUSP5, DUSP6, DUSP7, DUSP8, DYNLT3, DYRK3, DYSF, E2F2, E2F3, E2F6, E2F7, EAF1, EBI3, EBNA1BP2, ECE1, EDN1, EDNRB, EFHD2, EFNA4, EFNB1, EHD1, EHD3, EHD4, EHF, EHMT2, EIF1, EIF1AX, EIF1B, EIF2S1, EIF3I, EIF3M, EIF4E, EIF4EBP1, EIF5A, EIF5AL1, EIF6, ELK1, ELOC, ELOVL5, ELOVL7, EMD, EML4, EMP3, ENKD1, EPHB2, EPM2AIP1, EPOP, EPOR, EPS8, EPSTI1, ERP44, ESF1, ESPL1, ETV3, ETV3L, ETV7, EVI2B, EZR, F13A1, F2RL1, F3, FAM117B, FAM124A, FAM168A, FAM171B, FAM3C, FAM50B, FAM53B, FAM78A, FANCE, FARSB, FASTKD5, FBXL4, FBXO32, FBXO6, FBXW5, FCAR, FCER1A, FCRLB, FDX1, FERMT3, FEZ1, FFAR2, FFAR3, FGD2, FGL2, FGR, FITM2, FKBP5, FLI1, FLT1, FLT3, FLYWCH2, FN3KRP, FNDC10, FNDC3B, FOSL1, FOSL2, FOXRED2, FRAT1, FRAT2, FSCN1, FTH1, FUCA1, FUNDC1, FYN, FZD2, G0S2, G3BP1, GADD45B, GALNT2, GALNT6, GAR1, GBP1, GBP2, GBP4, GCH1, GCLM, GCNT1, GCNT4, GCSAM, GDF15, GDPD1, GFPT1, GGH, GGTA1, GHDC, GHITM, GIMAP4, GIMAP6, GIMAP7, GIMAP8, GINS1, GJA3, GJB2, GLCE, GLMP, GLT1D1, GLUL, GMCL2, GMEB1, GMPPB, GMPR, GNA12, GNA13, GNAI3, GNPNAT1, GOLGA7, GOLPH3L, GOLT1B, GPAT4, GPATCH4, GPBAR1, GPD1L, GPR132, GPR31, GPR33, GPR34, GPR35, GPRIN3, GRAMD1A, GRINA, GRWD1, GSPT1, GSR, GSTK1, GSTO1, GYPC, H1-10, H1-2, H2AC6, H2AZ1, H3-5, HACE1, HCAR2, HCAR3, HCK, HDGF, HDGFL2, HECA, HELZ2, HEMK1, HENMT1, HERC5, HERC6, HESX1, HEY1, HFE, HGF, HHEX, HIBADH, HIC1, HIGD1A, HINT2, HIVEP2, HIVEP3, HK2, HLA-DQA1, HLA-DQA2, HLA-DQB1, HLA-DRB1, HLA-F, HMGA1, HMGB2, HMGN3, HMOX1, HNRNPA0, HNRNPA3, HNRNPAB, HNRNPC, HNRNPCL1, HNRNPH2, HPS3, HRH2, HS3ST2, HS3ST3A1, HS3ST3B1, HSD11B1, HSD17B11, HSDL2, HSP90AB1, HSPA13, HSPA5, HSPA6, HSPBAP1, HSPD1, HSPH1, ICAM1, ICOSLG, ID2, ID3, IDH1, IDH2, IDO1, IER3, IER5, IER5L, IFFO1, IFI35, IFI44, IFI44L, IFIH1, IFIT2, IFIT3, IFITM3, IFNAR1, IFNB1, IFNGR2, IFRD2, IFT70A, IGIP, IGSF3, IL12B, IL15RA, IL18, IL1A, IL1B, IL2RG, ILF2, ILRUN, IMPA2, INF2, ING4, INHBA, INSIG1, IRAK2, IRAK3, IRF1, IRF2BPL, IRF3, IRF4, IRF7, IRS2, ISG15, ISOC1, ITGA4, ITGB8, ITPRIPL2, JAG1, JAML, JARID2, JMJD6, JUNB, KBTBD7, KCNA3, KCNE3, KCNJ2, KCNJ5, KCNK5, KCNK6, KCNMA1, KCNMB1, KCNN4, KCTD12, KCTD5, KDELR2, KEAP1, KIAA0930, KITLG, KL, KLF10, KLF9, KLHDC3, KLHDC8B, KLHL12, KMO, KRAS, KYNU, LAIR1, LAMB3, LAMP1, LAMP3, LANCL1, LAP3, LARP1B, LCN2, LCP2, LDB1, LEP, LGALS1, LHFPL2, LIG4, LILRB4, LIMS1, LMBRD1, LMNB1, LMO2, LMO4, LMTK2, LPAR1, LPAR3, LPAR5, LPXN, LRP12, LRRC20, LRRC25, LRRC3, LRRC59, LTF, LTV1, LXN, LY6K, LY86, LY96, LYAR, LYL1, LYN, LYRM4, LYSMD2, MAD2L1BP, MAF, MAFF, MAGEF1, MAGEH1, MAGT1, MAML2, MAMLD1, MAN1A1, MAN1C1, MANEAL, MANF, MAP1LC3A, MAP2K3, MAP2K5, MAP3K1, MAP3K20, MAP3K3, MAP3K5, MAP3K7CL, MAP3K8, MAP7, MAPK11, MAPK3, MAPRE1, MARCHF1, MARCHF2, MARCKS, MARCKSL1, MARVELD1, MAST3, MAVS, MB21D2, MBOAT1, MCL1, MCM5, MCMBP, ME1, MED10, MEGF9, MEI1, MET, METTL1, MFSD2A, MGAT4A, MICALL1, MID1IP1, MIMS2, MINDY1, MLKL, MLLT6, MMP1, MMP10, MMP14, MMP9, MN1, MNDA, MOB3C, MORF4L1, MPST, MPZL2, MRC1, MRPL14, MRPL15, MRPL34, MRPS24, MS4A4A, MS4A6A, MSANTD3, MSC, MSH2, MSN, MTF1, MTHFD2, MTMR14, MTMR2, MTPAP, MTUS1, MUSTN1, MX2, MXI1, MYC, MYCL, MYDGF, MYL12B, MYL6, MYO10, MYO1G, N4BP1, N4BP3, NAA50, NACC2, NAGA, NATD1, NBN, NBPF8, NBPF9, NCBP2, NCCRP1, NCF4, NCK2, NCKAP5L, NCR3LG1, NDP, NDRG3, NDUFAF2, NDUFAF4, NDUFB10, NECTIN2, NEURL3, NFAM1, NFE2L2, NFE2L3, NFKB1, NFKB2, NFKBIA, NFKBIE, NFXL1, NFYA, NGFR, NHERF1, NHS, NHSL2, NIBAN1, NID1, NIFK, NINJ1, NIPSNAP3B, NLE1, NLRC4, NLRP1, NLRP12, NLRP6, NMI, NOC3L, NOL6, NOLC1, NOP14, NOP2, NOP58, NQO1, NR2F6, NR4A3, NRAS, NRGN, NRIP3, NSUN2, NT5DC1, NT5E, NUAK2, NUCLEOLIN, NUDCD1, NUDT16, NUDT16L1, NUDT4, NUMB, NUP153, NUP210, NUPR1, NUS1, NXPH3, NXT1, OASL, OCEL1, ODC1, OGFR, OLIG2, OLR1, OPRL1, OPTN, ORAI1, ORM1, OSBPL11, OSGIN1, OSGIN2, OTOA, OTUD1, OTULINL, OXER1, P2RX4, P2RX7, P2RY13, PADI2, PAICS, PAK1IP1, PALD1, PANX1, PAQR4, PAQR7, PAQR8, PARM1, PARP9, PBXIP1, PCGF5, PCMTD2, PCNA, PCYOX1, PDCD1LG2, PDCD4, PDCD5, PDE12, PDE1B, PDE3B, PDE4B, PDIA6, PDK3, PDK4, PDLIM5, PDP1, PEA15, PEAK3, PER2, PERP, PFN1, PGD, PGLYRP1, PHETA1, PHF11, PHLDA1, PHLDA2, PHLDB1, PI3, PI4K2B, PIGW, PIK3AP1, PIK3CG, PIK3IP1, PIM3, PIP4P2, PITPNB, PLA2G7, PLAGL2, PLAU, PLAUR, PLB1, PLCB2, PLCL2, PLEK, PLEKHA6, PLEKHF2, PLEKHM3, PLEKHO2, PLK3, PLPP6, PLPP7, PLSCR1, PLXDC2, PML, PMM1, PMP22, PNP, PNPLA1, PNPT1, PNRC1, POLR2D, POLR3D, POLR3GL, POMP, PPA1, PPIF, PPM1G, PPP1R14B, PPP1R15A, PPP1R15B, PPP1R18, PPRC1, PRAG1, PRAM1, PRDX1, PRKACB, PROC, PRR12, PRX, PRXL2A, PRXL2C, PSMA3, PSMA4, PSMA7, PSMB4, PSMD14, PSMD4, PSMD7, PSRC1, PSTPIP1, PSTPIP2, PTAFR, PTDSS1, PTER, PTGER2, PTGER3, PTGER4, PTGFRN, PTGIR, PTPA, PTPN1, PTPRJ, PTX3, PUM3, PURB, PUS1, PVR, PWP1, PXDC1, PXK, PXMP4, PYCARD, QPCT, RAB10, RAB11FIP1, RAB13, RAB18, RAB1A, RAB32, RAB33A, RAB39A, RAB42, RAB5A, RAB8B, RAB9A, RALBP1, RAN, RAP2A, RAP2B, RAP2C, RASA3, RASD1, RASGEF1B, RASGRP4, RASSF1, RASSF3, RASSF5, RBL2, RBP7, RCBTB2, RCL1, RCN1, RCN3, RCSD1, RDX, REEP4, REL, RELB, REST, RFLNB, RFX7, RFXAP, RGL1, RGS1, RGS14, RGS16, RGS18, RGS2, RHEB, RHOB, RHOF, RHOG, RHOU, RHPN2, RIGI, RILPL2, RIMS3, RIN2, RIPK2, RIT1, RITA1, RLIM, RNASE2, RNASE3, RNASE6, RNASEL, RNF144B, RNF145, RNF149, RNF166, RNF19B, RNF2, RPF2, RPL22L1, RPL24, RPL36AL, RPRD2, RPS6KA4, RRAD, RRAS, RRP1, RRS1, RSAD2, RTL5, RTL6, RTL8B, RTP4, RUBCNL, RUNX3, RYBP, S100A10, S100A11, S100A12, S100A8, S100Z, S1PR3, SACK1G, SAMD9, SAMSN1, SAMTOR, SARAF, SASH1, SBNO1, SCARB1, SCARF1, SCIMP, SCN1B, SCN4B, SCRN2, SDC2, SDC4, SDF2L1, SDF4, SDHAF3, SDS, SEC22B, SEC23B, SEC61B, SEC61G, SECTM1, SEH1L, SELPLG, SEMA3A, SEMA4A, SERPINB9, SERPINF1, SERPING1, SERTAD1, SETDB2, SFMBT2, SFPQ, SGPP2, SGTB, SH2D3C, SH3BP5, SH3GLB1, SH3PXD2A, SHFL, SHPK, SIDT1, SIGLEC1, SIGLEC16, SIK1, SIRPA, SIRPB2, SKI, SKP2, SLAMF6, SLAMF7, SLC11A2, SLC12A9, SLC15A3, SLC16A13, SLC16A14, SLC18B1, SLC24A4, SLC25A20, SLC25A24, SLC25A28, SLC27A1, SLC29A1, SLC2A13, SLC2A6, SLC30A1, SLC35A1, SLC35B2, SLC35F2, SLC39A14, SLC39A7, SLC39A8, SLC3A2, SLC41A2, SLC43A3, SLC45A4, SLC46A2, SLC46A3, SLC49A4, SLC71A1, SLC7A1, SLC7A11, SLC7A5, SLC9A8, SLFN5, SLPI, SMAP2, SMC2, SMG9, SMIM12, SMPD2, SMPDL3A, SMS, SNAI1, SNCA, SNN, SNRPB, SNRPG, SNX10, SNX12, SNX18, SNX30, SNX33, SNX9, SOCS1, SOCS3, SOS2, SPATC1L, SPHK1, SPI1, SPPL2A, SPRED2, SPSB1, SQLE, SQOR, SRC, SRGN, SRI, SRP72, SRPRB, SRSF2, SRXN1, SSBP2, ST3GAL2, STARD3NL, STARD8, STAT4, STEAP3, STEAP4, STING1, STIP1, STK17A, STK24, STK26, STK38, STK39, STK40, STMN1, STX10, STX11, STX4, STX6, STX7, SUFU, SURF6, SWAP70, SWSAP1, SYNJ2, SYNPO2, SYT11, SYTL3, TAB2, TAF13, TAF4B, TAF7, TAF9, TAP1, TAPBP, TAX1BP3, TCEAL3, TDP2, TDRD7, TEF, TEX10, TFB2M, TFG, TGFBR2, TGM2, THAP8, THYN1, TICAM1, TIFA, TIGD3, TIMM17A, TIMP1, TIMP2, TIPE2, TJP2, TK2, TLNRD1, TLR2, TLR7, TLR8, TM6SF1, TMED2, TMED5, TMED8, TMED9, TMEM106A, TMEM167B, TMEM185B, TMEM255A, TMEM37, TMEM39B, TMEM71, TMEM88, TMT1A, TNF, TNFAIP2, TNFAIP3, TNFAIP6, TNFAIP8, TNFRSF10B, TNFRSF12A, TNFRSF18, TNFRSF21, TNFRSF4, TNFRSF9, TNFSF12, TNFSF13, TNFSF14, TNFSF15, TNFSF8, TNIP1, TNIP2, TNIP3, TOMM34, TOR1B, TP53INP2, TPMT, TPRA1, TRA2B, TRAF1, TRAF2, TRAM2, TREM1, TRERF1, TREX1, TRIM21, TRIM32, TRIM36, TRIM62, TRIM8, TRIP10, TRMT10C, TRMT6, TRMT61A, TSC22D3, TSEN34, TSHZ1, TSNAX, TST, TTC8, TTLL1, TUBA1B, TUBA1C, TUBB, TUBB2A, TUBB4B, TXLNA, TXN, TYSND1, U2AF1, UBE2E2, UBE2J1, UBE2L6, UBE2N, UBE2NL, UBE3A, UBL7, UBLCP1, UBTD2, UFM1, UPP1, UQCC4, UQCRFS1, URB1, USP12, USP14, USP16, USP18, USP6NL, UST, UTP14A, UTP20, UTP25, UTP3, UXS1, VAMP5, VAMP8, VAPB, VDAC1, VHL, VIM, VIPR1, VMAC, VMO1, VNN1, VOPP1, VPS37C, VPS45, VSIG4, VSIR, WBP1L, WDFY2, WDR3, WDR43, WDR5, WDR89, WDTC1, WFS1, WHRN, WNK2, WNT5A, WSB2, XBP1, XXYLT1, XYLT1, XYLT2, YBX1, YIF1B, YME1L1, YPEL2, YPEL3, YPEL4, YRDC, YWHAG, YWHAQ, ZBED3, ZBED4, ZBTB10, ZBTB17, ZBTB18, ZBTB4, ZBTB5, ZC3H12A, ZC3H12C, ZC3H7B, ZC3HAV1, ZDHHC12, ZDHHC20, ZDHHC9, ZFAND2A, ZFHX3, ZFP36L2, ZFR, ZHX2, ZKSCAN3, ZKSCAN4, ZMAT5, ZMIZ2, ZNF112, ZNF22, ZNF281, ZNF326, ZNF358, ZNF362, ZNF467, ZNF503, ZNF518B, ZNF554, ZNF609, ZNF697, ZNF703, ZNF706, ZNF768, ZNF792, ZNG1B, ZSWIM4

Column: 41525_2016_1_MOESM4_ESM.xls-gene_Cuffdiff-Unnamed_3
Caption: 0.05 from DESeq did not give substantially different results (shown in Supplementary Figs. 1, **3**)  Supplementary Table 3
Genes (643): ABHD17C, ABI3, ABTB2, ACOD1, ACSL5, ACSS1, ACTG1, ACVR2A, ADA, ADAM17, ADAMTS14, ADAMTSL4, ADISSP, ADM, ADNP2, ADPRS, ADRB2, AEN, AGFG1, AGO1, AK4, ALCAM, ALG2, AMDHD1, ANGPT1, ANKRD1, ANKS1A, ANXA5, ANXA7, APOBEC3A, APOBEC3B, APOL6, AQP9, ARF6, ARFGAP3, ARHGEF6, ARID5B, ARL3, ARL4A, ARL5B, ARNT2, ARRDC4, ASGR1, ATF3, ATF4, ATF5, ATOH8, AVPI1, B3GALT6, B4GALT1, B4GALT5, BATF2, BCL2A1, BEND3, BID, BRI3BP, BTG1, BTG2, BTG3, BYSL, BZW2, C16orf86, C1QTNF1, C1orf122, C1orf162, C1orf21, CAMK1G, CAMP, CASP2, CASP4, CASS4, CCDC28A, CCDC71L, CCL15, CCL2, CCL20, CCL22, CCL23, CCL24, CCL3, CCL3L1, CCL3L3, CCL4, CCL4L1, CCL4L2, CCL5, CCL7, CCL8, CCR1, CCR2, CCR5, CCRL2, CCSAP, CD14, CD180, CD1D, CD244, CD300LF, CD33, CD40, CD82, CD83, CDC42EP2, CDK6, CDKN2B, CDKN2C, CEBPB, CEBPD, CELF2, CERS6, CFAP46, CHCHD2, CHMP4B, CHST2, CHST7, CIAO2A, CKLF, CLEC10A, CLEC2B, CLEC4E, CLIC4, CLSTN1, CNNM4, CNPY3, COLEC12, CORO1A, CORO2A, COXFA4L3, CRACDL, CRTAP, CRYL1, CSRNP1, CTSL, CXCL1, CXCL10, CXCL11, CXCL13, CXCL2, CXCL3, CXCL8, CXCL9, CXCR4, CYBRD1, CYCS, CYSLTR1, DBI, DCPH1, DDIT4, DDX21, DENND11, DGAT2, DHRS9, DLL1, DNAJA1, DNAJB5, DNAJC3, DNAJC6, DNASE2, DNTTIP2, DOP1B, DRAM1, DSC2, DSE, DSTYK, DUSP1, DUSP2, DUSP5, DUSP6, DUSP7, DUSP8, DYNLT3, E2F3, EAF1, EBI3, EDN1, EHD1, EHD3, EHD4, EIF1, EIF1AX, EIF1B, EIF4EBP1, EIF5AL1, ELK1, ELOC, ELOVL5, ELOVL7, EMD, EPHB2, EPOP, ESF1, ETV3, ETV3L, EVI2B, EZR, F2RL1, F3, FAM117B, FAM53B, FAM78A, FARSB, FCAR, FEZ1, FFAR2, FFAR3, FGL2, FLI1, FLT1, FNDC10, FOSL1, FOXD4L3, FRAT2, FSCN1, FUCA1, FZD2, G0S2, GADD45B, GBP1, GBP2, GCH1, GDPD1, GIMAP4, GIMAP7, GIMAP8, GJA3, GJB2, GNA12, GPBAR1, GPR35, GPRIN3, GRAMD1A, GRINA, GSTO1, GYPC, H1-0, HCAR2, HCAR3, HDGF, HECA, HELZ2, HENMT1, HERC5, HEY1, HFE, HHEX, HIBADH, HIVEP2, HIVEP3, HK2, HLA-DQA1, HLA-DQA2, HMGA1, HMGB2, HMOX1, HPS3, HRH2, HS3ST2, HS3ST3A1, HS3ST3B1, HSP90AB1, HSPA13, HSPA5, HSPA6, ICAM1, ICOSLG, IDH2, IER3, IER5, IER5L, IFFO1, IFI6, IFIH1, IFIT2, IFIT3, IFITM3, IFNAR1, IFNB1, IFNGR2, IFT70A, IL12B, IL15RA, IL1A, IL1B, IL1RN, IL2RG, IMPA2, INHBA, INSIG1, IRAK2, IRF1, IRF4, IRF7, IRS2, ISG15, ITGB8, JAG1, JAML, JUNB, KBTBD7, KCNA3, KCNK5, KCNK6, KCNMA1, KCNMB1, KCNN4, KCTD12, KITLG, KL, KLF10, KLHDC3, KLHDC8B, KLHL12, KMO, KYNU, LAMB3, LAMP3, LEP, LILRB4, LMBRD1, LMO2, LPAR1, LPAR3, LRRC25, LRRC59, LTV1, LYN, MAF, MAFF, MAGEF1, MAGEH1, MAGT1, MAML2, MAMLD1, MAN1A1, MANF, MAP1LC3A, MAP2K3, MAP3K1, MAP3K20, MAP3K7CL, MAP3K8, MAP7, MAPK3, MAPRE1, MARCHF1, MARCHF2, MARCKS, MARCKSL1, MAST3, MB21D2, MEGF9, MET, MFSD2A, MIMS2, MMP1, MMP14, MMP9, MNDA, MRC1, MRPL14, MRPL15, MS4A6A, MSANTD3, MSC, MSH2, MSN, MTF1, MTHFD2, MXI1, MYC, MYCL, MYO1G, N4BP3, NATD1, NBPF9, NCF4, NCR3LG1, NDRG3, NEURL3, NFE2L3, NFKB1, NFKB2, NFKBIA, NFKBIE, NIBAN1, NINJ1, NLRC4, NLRP12, NLRP6, NOL6, NOLC1, NR4A3, NRAS, NUAK2, NUDT16, NUP153, NUP210, NUS1, NXT1, OASL, OLFM4, OLIG2, OLR1, OPRL1, OPTN, ORAI1, OTUD1, OXER1, P2RX4, P2RX7, PANX1, PAQR7, PAQR8, PARM1, PBXIP1, PCMTD2, PCYOX1, PDGFB, PDK3, PDK4, PEAK3, PERP, PHLDA1, PI3, PIM3, PLAGL2, PLAUR, PLB1, PLCL2, PLEK, PLEKHM3, PLEKHO2, PLK3, PLPP6, PMP22, PNP, PNPLA1, PNRC1, POLR3GL, PPA1, PPIF, PPP1R15A, PPP1R15B, PPP1R18, PRAM1, PSMD14, PSTPIP1, PSTPIP2, PTGER2, PTGIR, PTPN1, PTX3, PYCARD, QPCT, RAB10, RAB11FIP1, RAB13, RAB39A, RAB5A, RAN, RAP2B, RAP2C, RASGEF1B, RASGRP4, RASSF1, RCN1, RCN3, REEP4, REL, RELB, RGL1, RGS1, RGS16, RGS2, RIGI, RILPL2, RIMBP3, RIMS3, RIPK2, RITA1, RNASE6, RNF144B, RNF19B, RPL36AL, RPRD2, RRP1, RRS1, RSAD2, RTP4, SAMD9, SAMSN1, SASH1, SCARB1, SCIMP, SCN1B, SDC4, SDF2L1, SDF4, SEC22B, SEC61B, SEC61G, SELPLG, SEMA3A, SEMA4A, SERPINB9, SERTAD1, SGPP2, SGTB, SH2D3C, SHPK, SIRPA, SKI, SKP2, SLAMF7, SLC15A3, SLC18B1, SLC29A1, SLC2A6, SLC35A1, SLC39A14, SLC43A3, SLC45A4, SLC46A3, SLC49A4, SLC7A1, SLC7A11, SLC9A8, SMG9, SMS, SNX18, SNX30, SNX9, SOCS3, SPATC1L, SPHK1, SPSB1, SQLE, SQOR, SRC, SRGN, SRXN1, STARD3NL, STARD8, STAT4, STEAP3, STING1, STK26, STK38, STK40, STMN1, STX11, SUFU, SYNJ2, SYNPO2, SYT11, TAF4B, TAP1, TAPBP, TDP2, TDRD7, TGFBR2, THYN1, TICAM1, TIGD3, TIMM17A, TIMP2, TJP2, TLNRD1, TLR2, TLR7, TLR8, TM6SF1, TMEM37, TNF, TNFAIP2, TNFAIP3, TNFAIP6, TNFAIP8, TNFRSF12A, TNFRSF18, TNFRSF21, TNFRSF4, TNFRSF8, TNFRSF9, TNFSF12, TNFSF13, TNFSF14, TNFSF15, TNFSF8, TNIP1, TNIP2, TNIP3, TP53INP2, TPMT, TRAF1, TRAM2, TREM1, TRERF1, TRIB3, TRMT6, TSPYL5, TTLL1, TUBA1C, TUBB, TUBB2A, TUBB4B, TXN, UBAP1, UBE2J1, UBL7, UBTD2, UPP1, UQCRFS1, URB1, USP12, USP18, UXS1, VAMP8, VDAC1, VIM, VNN1, VOPP1, VPS37C, VSIG4, VSIR, WNT5A, XBP1, XYLT1, YRDC, YWHAG, ZBTB10, ZBTB18, ZBTB4, ZBTB5, ZC3H12A, ZC3H12C, ZFHX3, ZFP36L2, ZHX2, ZNF362, ZNF467, ZNF697, ZSWIM4

Column: 41525_2016_1_MOESM3_ESM.xls-qpcr_primers-Supplementary_Table_S2
Caption: to cDNA as described in Supplementary Methods. Primer sequences are shown in Supplementary Table **2**  Supplementary Table 2
Genes (18): BRI3BP, CCL2, CXCL1, CYP2U1, FLI1, IRAK2, MAPK3, MAVS, MSH2, PALD1, PCYOX1, RPLP0, SKI, STK24, TM6SF1, TMT1A, TRIM32, WBP1L
